Gene lists read by software from the paper's tables and supplementary files (Rummagene). Names were converted to human gene symbols, whatever the organism studied; row order is not kept.

Genes (16): B3GAT1, CD244, CD34, CD7, FCGR3B, IL2RB, IL7R, KLRB1, KLRC1, KLRC2, KLRF1, KLRK1, MME, NCAM1, NCR3, SLAMF1
Column: v319.xml-Table_2-Unnamed_0

Paper: PMC10239331
